Paper: PMC8521114
Gene lists read by software from the paper's tables and supplementary files (Rummagene). Names were converted to human gene symbols, whatever the organism studied; row order is not kept.

Column: Table_3.docx-0-Gene
Caption: Click here for additional data file
Genes (11): STING1, NLRC5, ISG15, IL18, TLR7, TLR8, IL1B, AIM2, IFI16, TBK1, TLR3
